Source: Rummagene, which extracts columns of genes from supplementary tables. Genes are given as human symbols even where the study used another organism, and not in the table's order.

Genes (9): ACTN3 CKM COX4I2 EPO MSTN PDK4 PRG4 TBX15 VEGFA
Column: EVJ-57-312.nxml-TABLE_1-Potential_applications_of_gene_doping_in_horses

Paper: PMC11807943
